Paper: PMC11338118
Source: Rummagene, which extracts columns of genes from supplementary tables. Genes are given as human symbols even where the study used another organism, and not in the table's order.

Column: mmc2.docx-1-ABCB1
Genes (49): AKT1, NOTCH1, MAP2K4, LTK, ATRX, AKT3, ABCC2, NRAS, MPL, LAMA2, BRCA1, MAP3K1, APC, KRAS, ABL1, NELL2, NPM1, CHD7, AKT2, MYC, ALK, CHIC2, MYD88, ATM, SHOC2, LCK, MTOR, MED13, CDH1, ASXL1, MAP2K2, MLH1, KMT2A, NF1, SHH, FGFR3, CDKN2B, MAP2K1, CDA, MAPK1, MST1R, CBL, FGFR2, CEBPA, BRAF, CDKN2A, ABL2, BRCA2, MET

Column: mmc2.docx-1-CSF1R
Genes (49): EGFR, PHF6, PTCH1, ERBB4, ERBB2, ERBB3, RET, PSMD2, EZH2, DDR2, PSMB2, RPS6KB1, WT1, FGFR1, CYP2B6, CTNNB1, DDX3X, ERG, DPYD, RARB, DNMT3A, KDR, RXRB, RXRG, RAF1, CYP2A6, RARA, CYP2D6, ROS1, CYP19A1, ESR2, RUNX1, RARG, PSMD1, CYP2C9, PIK3CA, CYP2C19, KIT, PSMB5, PTEN, RB1, PIK3R1, YES1, PTPN11, ESR1, DDR1, RXRA, PSMB1, FBXW7

Column: mmc2.docx-1-FGFR4
Genes (49): VHL, HRAS, SLC45A3, JAK1, FSTL5, GSTP1, PDGFRB, UGT1A1, FLT4, SLCO1B1, PDGFRA, SLC22A2, GNA11, IL2RB, CRLF2, FLT3, IKZF1, SMO, SRC, IL2RA, TRRAP, GNAQ, SUFU, TAS2R38, FLT1, JAK3, GNAS, SPRED1, TP53, SOS1, HNF1A, H3-3A, STK11, SLC34A2, SNCAIP, TET2, KDM6A, SMAD4, IDH1, SLC31A1, IL2RG, SLC22A1, SMARCB1, IDH2, JAK2, TYK2, INPP4B, SMARCA4, ZMYM3
